Paper: PMC8667400
Gene lists read by software from the paper's tables and supplementary files (Rummagene). Names were converted to human gene symbols, whatever the organism studied; row order is not kept.

Column: 12943_2021_1467_MOESM16_ESM.xlsx-N06-Unnamed_4
Caption: neoantigen mutations and other somatic mutations in each patient was shown in Supplementary Table **S7**  Additional file 16: Supplementary Table S7. The detailed ctDNA frequency of neoantigen mutations and other somatic mutations in enrolled patients during clinical course
Genes (48): NRDE2 P2RY14 TSHB OR5W2 DNASE1 DENND2A NCAN PDRG1 PRPS1 SH3KBP1 FAAH2 GABRR3 TTC39B RNF216 ADAMTS5 ZNF99 ZNF469 ATG2B SND1 DNAJB2 HFM1 RYR2 ADAMTS19 ACACB TRPM3 FOXB2 SLC2A7 OBSCN SLC37A1 CAMKV SCAP OR8K3 ERC2 PIGU RNASEK FLG RAPGEF1 AHNAK2 CCNT2 EIF2S3 KIAA1586 CACNA1E BOC RLF IRS4 GLI2 CFAP74 DACH2

Column: 12943_2021_1467_MOESM16_ESM.xlsx-N09-Unnamed_4
Genes (44): FLT4 SOFU1 SPATA18 IKBKE ZNF521 CORO7 C8G OR52L1 TRIM26 GPRIN1 CDK9 HIVEP2 KANK4 HELZ2 USP6 ZNF830 ZCCHC24 BCORL1 RNF43 CYP2A7 PTPRN2 AKAP13 PENK ZNF202 IRGC GABRA1 PTPRK PDCD7 CAMSAP2 CCDC33 TSHZ3 SPHKAP PEG3 GIMAP7 PIK3CD PLBD1 FCGBP EP300 ARHGAP40 TP53 PAPPA APOB ROR1 CLPB

Column: 12943_2021_1467_MOESM16_ESM.xlsx-N13-Unnamed_4
Genes (86): ATP10D CDC50B SDK2 DEFB119 MMP26 TBC1D16 FOXM1 WDFY4 KALRN HACL2 PDP1 ROBO1 BBOX1 IGSF10 ZNF516 CHMP1A PIEZO2 CDC23 LRRC71 KCTD1 AMN SP8 TBC1D17 SCEL FBRS CRYGA RASA4B MRC2 XIRP2 DIDO1 FXYD5 NCAPD2 TRIO UNC79 PLXNB1 MRPL4 KDM6B HIP1 MUC12 DYSF MGAT3 ABCA13 ARHGEF10 PCDHA6 SYTL1 SYNE1 DUSP10 ATXN1 ADAMTSL1 EPHA10 SNX19 AHDC1 HADHA MUC17 CD93 RHD GPR75 CAMSAP3 CTNNB1 IRX5 ARMCX2 ST6GAL1 KRTAP4-2 TRPM2 FLYWCH1 TP53 RCBTB1 IFT122 EGFR STAB2 PEG3 FOXB2 TGFBR2 ITGA7 PCLO TTN SPECC1 CRELD1 SACS NUP188 BAG6 ADARB2 ZNF860 HCLS1 KANSL1 CNBD2

Column: 12943_2021_1467_MOESM16_ESM.xlsx-N22-Unnamed_4
Genes (75): CEP85 ARHGEF3 MYO16 ARHGEF12 OR6A2 RRM2B SPMAP2 RBM11 TCEAL6 TMF1 CCN6 METRNL PDGFRL IL27RA CMTM1 BTNL9 ECSIT COL11A2 OLFM3 DNAH12 CIT BRINP1 ZNF641 ZNF524 GLI3 MLLT6 MT3 COL6A5 CCDC144A CXADR PHIP EIF2S1 CCL8 OR6C68 DDR2 CTSG UGT2B15 DIRAS3 NLRP11 TAF1L GALNT7 CLASP2 OBSCN DENND5A NOL11 NEK4 GRAMD2A YBEY FAM163A CCR6 KRT7 CFAP90 CYP2B6 RPS27 ASTN1 THSD7B SLC30A3 MME EYA4 MAST2 SORL1 NLRP14 KCNS2 SYNE2 GARIN2 PHC3 KIF14 PTEN MUTYH GOLGA8S LETM1 LTBP4 MAP3K21 PHF3 ILDR1

Column: 12943_2021_1467_MOESM16_ESM.xlsx-N27-Unnamed_4
Genes (111): ZCCHC4 CD5L DLX6 MMD2 CDHR1 EPHA6 PCNX3 SHC4 TRAF1 CALCOCO1 AK9 OR6C70 KCNQ3 LRRC3B KCNA3 ARL13A TDRD5 FRY SGO2 ZNF611 VCAN NRXN2 CPNE6 PATE4 ZNF229 DPP9 TREML2 CACNA1E RIBC2 PRKDC DNAH10 PLAUR PRTG NDST2 NR1H4 CPT1A NTSR2 OTUD1 MUC16 HEYL METTL13 TSPAN12 OPRM1 DEFB129 EPB41L3 PAX2 EGLN3 RBP2 PSG6 VPS13C COL24A1 S1PR5 KCNK16 SERF2 FAM47B ARAP3 SPTA1 FBXL18 UVSSA VNN1 CAND1 PTPN13 TP53 MATK UBXN10 INSYN2B PXDNL ANKK1 CCDC88C TUBGCP3 RGS9 ASPSCR1 OTOA SCAPER GRM5 PLXDC1 ASIC2 TCTN1 PTGIS GP6 PAK5 SPTB KCNG4 TAOK1 LHX1 ITPR3 DNAH5 AHNAK2 SSR2 ARHGAP40 WDR7 ZNF331 LZTS2 JUP ADCY7 QSOX2 CUBN OR2M4 NUP210L GOSR1 SMCHD1 STARD9 KRTAP1-3 CSMD3 NR4A2 CNTNAP1 PRR27 FAXC PPP1R12B GLCE NLRP2

Column: 12943_2021_1467_MOESM16_ESM.xlsx-N30-Unnamed_4
Genes (18): IRS2 RPS2 KMT2B UPF2 PRPF6 NPHS1 DDX47 ST6GAL1 TGFBR3 CTDSP2 MOGAT3 ZMIZ2 DMXL2 CRELD2 PPP1R9B ZNF737 PRPF38A MLF1

Column: 12943_2021_1467_MOESM15_ESM.docx-0-gene
Caption: 3D. Meanwhile, 9 new neoantigen mutations were also found in recurrent tumor (Supplementary Table **S6**)  Additional file 15: Supplementary Table S6. New neoantigen mutations identified in recurrent tumor
Genes (9): UBA7 MED12 HEXA CSGALNACT1 PPP1CB NDC1 RLF SGPP2 SEC14L2
